Paper: PMC2909490
Source: Rummagene, which extracts columns of genes from supplementary tables. Genes are given as human symbols even where the study used another organism, and not in the table's order.

Column: v1.xml-Table_I-Gene_name
Genes (10): AVPR2, MT-ATP6, MT-ATP8, MT-CYB, MT-ND2, MT-ND3, MT-ND4, MT-ND4L, MT-ND5, MT-ND6
